Paper: PMC7785859
Source: Rummagene, which extracts columns of genes from supplementary tables. Genes are given as human symbols even where the study used another organism, and not in the table's order.

Column: Table_5.XLSX-Sheet1-row_names_tT
Caption: HIF-1 signaling pathway, pathways in cancer, and central carbon metabolism in cancer were enriched (**Supplementary Table 5**)  Click here for additional data file
Genes (592): DPEP2, LPAR5, SOCS1, PARP10, GPR84, SELPLG, CDC14B, TRPM2, NMI, MSR1, LRRC25, NCR3LG1, VAMP5, USP25, SAMHD1, SEPTIN1, LY96, IFITM1, HBA1, PLAAT4, HERC6, MUC1, IRF1, GIMAP6, CCL2, LILRB2, TMEM176A, NDRG1, GALNT14, SNCG, CCL14, LILRB1, HK3, GIMAP8, HLA-B, ZGLP1, RILP, ENTPD1, PIK3IP1, PSD3, SEMA4A, PLTP, LPAR3, ADGRL4, FADS1, NTNG2, CLIC2, TRANK1, DEF6, FGR, CARD16, ZNF467, EMB, CYTIP, CSTA, CD300LF, RIPK3, IFI30, FGL2, GIMAP1, DOK2, PTCH1, ST14, SCIMP, SP140, WDR43, NCF4, ACSL5, MX1, TAGAP, GBP5, MERTK, APOC2, ST6GAL1, CD7, NECTIN2, CPE, IL34, LYL1, UBE2L6, STAC2, GJA4, SNCA, DISC1, JCHAIN, APLNR, CLEC3B, TMT1B, SERPING1, RGS5, CCL8, FCGR2B, ARL11, LPXN, CD247, ENG, PIK3AP1, SCN1B, HCK, TNFSF13, PRKCD, RCSD1, RSAD2, FABP4, CD209, CD8A, CCRL2, PYCARD, IL12RB1, IFIH1, CD180, CTSL, IRF7, FAM162A, C1R, CMKLR1, CXCL11, CAPG, PLEKHO2, IFI44L, IRF8, UBA7, ABI3, OASL, CRYBB1, CD27, DOCK2, TNFSF10, CLEC7A, HLA-DQB1, SLC2A9, SPICE1, GIMAP7, TLR7, DENND1C, EBI3, SORL1, IGFLR1, IFI35, SLA, ARHGAP30, EPSTI1, SIRPB2, TMEM88, FAM20A, ARHGAP25, MPEG1, KCNJ5, ADA2, SLC7A7, SLC43A2, RNASE2, TCEA3, HLA-DRB1, CASP1, RASAL3, ARRB2, CD300A, VEGFA, ARHGAP9, CD37, ITGAM, GBP1, TYMP, C2, RASSF4, GAS6, TRIM34, IKZF3, IL2RG, PLVAP, FKBP11, CXCL9, FCMR, SLC2A1, S100A9, TBC1D10C, RBM47, SAMSN1, HLA-DQA1, HERC5, GIMAP4, GPSM3, TAP1, PRELID2, NCF2, FOLR2, TEK, ANKRD22, RAB20, CELF2, TLR2, BST1, SERPINB9, CCL3, PLB1, RNASET2, CXCL12, DAB2, PILRA, SLC7A1, S1PR4, DAPP1, VMO1, SFMBT2, LST1, SH2D3C, NPL, TNFSF8, ZMYND15, IL3RA, SAMD9L, WDFY4, TM4SF1, HMOX1, RETREG1, GBP2, CALHM6, IL4I1, ALDH16A1, PPFIA4, SEMA3G, C19orf38, FAM78A, GRAP, PSMB8, TMEM86A, SLAMF8, HHEX, IL1RN, B3GNT7, VAC14, CXCR3, SPOCK2, P4HA1, OAS2, PARP12, AOAH, C1QA, SOX17, PCED1B, BIN2, CGREF1, C3AR1, VSIG4, SNX20, BNIP3, ESAM, NKG7, HLA-DRB5, IFI6, HCLS1, GNGT2, CARD10, GPIHBP1, BATF2, GATA3, RTP4, TMEM176B, SNAI3, TASL, CRHBP, TYROBP, LDLR, P2RY8, IGFBP7, SIGLEC7, C3, RASGRP4, IL18BP, CCL4, JAK3, SUSD3, BST2, GPX1, CD48, SECTM1, PTAFR, CD86, PLA2G7, NLRC4, ALOX5, APOL6, TLR1, CD3D, ALOX5AP, SIGLEC14, CEBPA, ARPC1B, HBA2, IL18, OAS1, THEMIS2, CFP, JAML, GPR65, RGS18, CTSB, C1S, CD200R1, HLA-DPB1, ARHGAP4, BATF, GBP4, TRIM22, NCKAP1L, PRSS35, GIMAP2, TRAF3IP3, IL32, TFAP2E, FCGR3A, EGLN3, GRAP2, CDA, XCL2, INSIG1, SRGN, FYB1, SDSL, SERPINA1, STAB1, FZD3, HLA-DMB, C1orf162, HYAL2, RESF1, SDS, HCST, CD14, TNFSF13B, FCGR2A, CXCL16, ZAP70, IRF5, IFIT3, LRRC8D, SPINT2, THSD1, C1QB, FMNL1, SLCO2A1, LY9, P2RY13, RASGRF2, IDO1, STAT1, SIGLEC10, BCL2A1, PDK1, MMP15, ME1, HPGDS, CMPK2, HLA-DRA, SIGLEC9, NGEF, GJA5, TRAF1, SIGLEC1, IFITM3, CSF2RB, CFD, PNCK, CETP, GPR34, C5AR1, FGD2, CD2, LCP1, CD8B, PIK3CD, NFAM1, CLDN5, CYBB, CLEC14A, SELL, LILRB5, DENND2D, TNFRSF1B, CYP2S1, OTULINL, CFB, IRF9, CXCL10, ARHGAP45, NRROS, ALDH1A1, MNDA, HLA-A, VAV1, ADRA1B, ARHGEF3, SLC15A3, TFEC, HLA-F, IGSF22, AIF1, IL15RA, PTPRCAP, WAS, PAK6, CCL5, ITM2A, STXBP2, PPP1R14A, DOCK8, INKA1, TNFSF12, LGMN, PTPN3, TSTD1, CLEC10A, LIMS2, SLC40A1, MCTP1, FNBP1, SLA2, PTPRC, UCP2, LAG3, VCAM1, ARHGAP44, CCL18, PARVG, VWF, TREM2, CD163, GNAI1, CASS4, ADAP2, SLAMF6, RBP7, PSMB9, TIPE2, CFH, MYO1G, TCN2, TMSB4X, NCF1, HLA-E, LCP2, APOC1, TLDC2, ARHGEF15, STAT5A, ALDOC, TMEM51, CCM2L, VSIR, PLD4, ASPHD2, GIMAP5, PARP9, CREG1, FUCA1, B2M, COLGALT2, SASH3, LMO2, TMEM150B, TLR4, ISG15, APOL1, CD53, GNA15, RAMP3, LYZ, CD74, RNASE1, FPR3, PDCD1LG2, IFI27, VAMP8, HLA-DPA1, GZMA, NPC2, CD34, PATL2, TM6SF1, FADS2, CTSS, MPP1, APOE, PIK3R5, FERMT3, RENBP, POU2F2, PDE1B, FZD2, SLCO2B1, GLIPR2, LPAR6, FTL, LTC4S, S100A8, RNASE6, LILRB4, NR1H3, GCA, HLA-DMA, HOMER3, CD28, CEACAM21, LGALS9, CORO1A, SAT1, LCK, LY86, P2RY6, CIMAP1B, CSF3R, LILRA6, CCR5, CD79B, IKZF1, SHISA5, FCGR1A, TMEM273, DOK3, HESX1, APOL3, CD52, MS4A14, F13A1, CYBA, CISH, OSM, DYNLT5, FCN3, BEX4, PRF1, RAMP2, HAVCR2, GNLY, LTB, IL10RA, PTPN6, FCGR3B, EVI2B, GAL3ST4, ITGB2, CARD11, LRATD2, HLA-DOA, ARHGDIB, FAM167B, ITGAL, BORCS6, LDHA, MS4A7, POPDC2, GGT5, C1QC, FCN1, LILRA5, TMC8, CD3E, IFI44, FPR1, ZNF395, ADORA3, MZB1, SLC49A3, FCGRT, SH3TC1, LAP3, FITM1, CD4, SPI1, MS4A6A, PLEK, CYTH4, FCER1G, DHX58, MS4A4A, SIRPA, MFNG, LAIR1, APBB1IP, MYO7A, CD72, PSIP1, LILRA2, IGSF6, NLRP3, CIITA, B3GNT8, HVCN1, AKNA, GYPC, LAPTM5

Column: Table_4.XLSX-Sheet1-genes
Caption: pathway, the B cell receptor signaling pathway, and other immune-related pathways were significantly enriched (**Supplementary Table 4**)  Click here for additional data file
Genes (141): GLT1D1, PMEPA1, ARHGAP9, RNASE6, NFAM1, MYH10, RHOG, FCGR2A, KLRB1, GCA, HNMT, NPL, CLC, CASP5, SMPD3, PARVG, HCK, ANXA5, IL12B, FCGR1A, LY86, GATA3, HAL, C1QA, LILRB2, LTK, LAIR1, CD38, FOXP3, LTB, MSC, CXCL13, PDK1, SIRPA, ARHGAP18, FBXO16, EFNA5, TLR2, CLIC2, CDK6, GM2A, CD180, PTPRCAP, MSR1, PHOSPHO1, SIGLEC1, CALD1, TNFRSF1A, C3AR1, TIMP2, EOMES, F13A1, TREM2, EHD4, PLEK, ARHGAP25, POU2F2, FPR1, CD14, CD37, FCGR2B, CD209, MS4A6A, CXCL11, GZMA, PLXDC2, CCR5, KIR2DL1, BLVRB, CD8A, PRG2, GAL3ST4, FCER1G, APBB1IP, GRN, HTR2B, GLDC, CD163, SELL, LY96, PRF1, STAT5B, BST1, CAT, PLD3, TKTL1, RAB27B, NDFIP2, SIT1, CD3E, LAG3, TLR8, IL21, SLC7A7, LGMN, CXCR6, PTGDR, CMKLR1, C1orf162, RNASE1, EVI2B, CD2, SCPEP1, GNA15, C1QC, TLR7, SDCBP, RASGRP2, TBX21, HMOX1, VAT1, SERPINB2, TBXA2R, MS4A4A, KIAA0930, ITK, IL2RA, TM6SF1, RNASE2, RALB, PILRA, APOE, NKG7, TNFRSF10C, HESX1, GZMB, GAL, NCF4, MSRB1, PLEKHF1, TRPV2, C1QB, TBC1D13, ITGAM, PAX5, CPNE5, ALOX15, CD79A, FZD2, MAN1A1, PROK2

Column: Table_3.XLSX-Sheet1-FCGR3B
Caption: The results suggested that the C1 and C2 subtypes were dominated by upregulated DEGs (**Supplementary Table 3**)  Click here for additional data file
Genes (801): CPM, LRRN3, TPP1, CHST12, ORM1, KYNU, HPSE, CCL23, MMP25, CCL19, EVI2B, CDK6, TREML2, GRAP2, TNFSF14, TCF7, IL12RB2, MBOAT7, THBS4, FOSB, ACSL1, AQP3, PARVG, APOE, DPP4, ST8SIA4, MAK, CDC25A, PDCD1, LAIR1, RNASE3, IFNG, PILRA, THBD, LITAF, CCNB1, GZMK, IL7R, IL23A, FCRL5, ZNF324, HVCN1, IDO1, CD300A, BATF, SLC16A3, XPO6, CCL18, ITGAX, ST3GAL6, PRF1, CD72, TBXA2R, SLC31A2, UBE2J1, EBF1, SLC44A1, FLOT1, ALOX15, SUSD6, RIT1, CD160, EMILIN2, BCL2A1, TRIB2, AQP9, GMFG, CHI3L1, TFRC, SLC22A4, ITM2C, CD68, SPI1, TGM3, CD70, CCL5, LGMN, CD14, UGCG, ELAPOR1, CCL14, CMTM2, LIME1, RSAD2, TLR2, SRC, ITGAL, TACSTD2, TNFSF13B, KCNJ15, IL36G, CXCR6, FCRL1, DHX34, BIRC3, TNFRSF11A, CTSW, ALPL, TREM1, FSTL1, C1QC, CTSB, LY86, C1orf54, PLD3, MAN1A1, F2R, WNT7A, REPS2, GZMM, FZD2, MPZL1, INHBA, CD55, PLD1, NLRP12, TSC22D3, PRC1, TPSAB1, MSC, LAT, FCGR2A, FLT3LG, CPVL, NPL, CD7, LRP1, NCR1, LDLRAD4, SLC25A37, CAT, CD1B, FCGR2B, PTPRE, SIT1, NINJ1, PSAT1, NR4A3, PHOSPHO1, TGFBI, EHD4, LAMP3, TCL1A, LRRFIP1, CDH2, EZR, DUSP6, CD28, EMP1, POU2F2, PLXNC1, SCARB2, TMEM156, CD48, GZMH, CDT1, NTRK1, SPOCK2, BACH2, RYR1, TRAF3IP3, XCL2, CD209, TNFRSF13B, MGAM, CXCL5, CCL3, PLEKHF1, SCPEP1, GPR183, PPP1R2, THBS1, CCND2, LILRA2, IL22, PDE4B, RUNX3, MNDA, FASLG, CCL17, MARCO, CD93, RNF149, IL7, CHST7, CARD8, GPSM3, HTR2B, ASB2, KIR2DL3, DDOST, SPON2, ZFP36L2, CR2, PLA2G7, BTLA, GPNMB, CYP1B1, C5AR2, IL6R, GPT2, SEC14L1, BCL6, SH2D1B, PREX1, CD27, ACP5, CTBS, KIR3DL1, POLR2J2, ATP8B4, RNASE6, S100A8, IL33R, RNF24, RALB, MAFB, TLR10, GLT1D1, CXCL3, LGALS3, CCL7, CMKLR1, AOC1, CTSZ, CDA, PSG2, ITGB2, GNS, UBD, LEF1, ATP6V1A, KLF10, B3GAT1, ZBTB32, STAT3, SDCBP, CD5, TLR6, IL2RA, COLQ, BIN2, ADAMTS3, FPR1, BASP1, RASSF2, IL1A, BCL11B, DPYD, RALGPS2, FCRLA, NCF2, IRF1, PRAM1, BST2, IL1RN, SIGLEC1, RORA, KLRG1, LIMK2, IFI16, EOMES, SLC2A6, TXK, SIGLEC6, CD3D, VCAN, LCK, SOD2, IL17A, CTSG, BTNL8, NFATC3, SGPP2, LST1, PRKCQ, MS4A4A, GNA15, SLC36A4, CHN1, DGKA, TNFAIP2, CCL1, SYT17, SELL, FES, TNIP3, ASGR1, TNFRSF17, MAD2L1, SIGLEC10, IL17RA, DUSP2, ARHGAP26, CD300LF, SERPINB2, GPR18, ANXA5, AMPD2, MSRB1, MME, DPEP2, KIR3DL2, CD8B, HDC, TREM2, FBXO5, PDCD1LG2, C3AR1, PTGDS, CA8, PPP4R1, TALDO1, IL9, FGL2, H1-2, RRP12, ADAM28, S100P, OLR1, MCL1, CXCR2, CD1C, HLX, PSAP, RAB38, CD22, SORL1, SLC11A2, TBX21, CD244, RHOG, NKG7, PLXDC2, IL12B, MAP4K1, PI3, C5AR1, SLC38A6, CEACAM8, KIR2DL1, IL5RA, LIPA, BPI, SPN, ZBTB16, CCR2, CSF2, SCG2, MYH10, BLVRB, VWA5A, FRAT1, KLRD1, BTN3A2, RAP1GAP, CD86, STAB1, AFF3, ARG1, ELANE, FCER1G, TLR8, BEST1, HMMR, CD38, IL18RAP, SERPINB7, HAL, RCSD1, ITGAM, KIT, TGM2, SLA, CCL22, SAMD3, IL26, CXCL10, ABTB1, CLEC10A, LILRA1, PMCH, FPR3, GLDC, CD3G, TTYH2, CD40LG, FCN1, ELL2, CCR7, MMP9, GAL, HCAR3, SMAD2, FCER1A, RGS1, HIF1A, IL21, LRG1, GPR25, ABCB4, BANP, KIR3DL3, LTB, S100A9, QRSL1, P2RX7, GYPE, IGSF6, IFI30, HLA-DQA1, FLVCR2, CCR1, MS4A1, BST1, LILRB2, PRKCH, TKTL1, CFLAR, PTGDR, ZDHHC18, CTSD, ABTB2, PRG2, MZB1, MAL, FCAR, CALB2, FFAR2, SIRPG, CLIC3, AP1S2, EAF2, STAP1, CD1A, MS4A6A, EBI3, FCRL2, CREB5, RASGRP2, STAT4, RNF125, DUSP4, SLC12A6, SYNJ1, IL13RA1, IFIT1, AIM2, ILDR1, ADAMDEC1, AMPD1, CASP8, KCNJ2, FGR, AKT3, FRMD4A, CAMK1D, COL8A2, SKAP1, TLR1, SLC6A6, XCL1, LILRB3, GZMB, CCR5, CSF3R, RNASE1, IL18R1, CD79B, NFE2, KIR2DL4, MEFV, CXCL13, CD96, TFEC, CPNE5, PTGDR2, LAIR2, DEFA4, KLRC1, SLC24A3, PTGS2, SPIB, PPFIBP1, P2RY10, PLA2G4A, POU2AF1, CD200, TLE3, LTA, DACH1, GCA, CSF2RA, MEGF9, PAX5, SELP, NLRP3, ICAM3, OAS1, FOXP3, RAB27B, BLK, P2RY14, GIMAP7, P2RX5, GAL3ST4, C1QA, TAL1, ABCC4, QPCT, SSH2, TYMP, LY9, ST8SIA1, G0S2, NFAM1, PLEK, TNFRSF9, CD8A, SLAMF8, ASAP1, UGT2B17, LRP10, SLAMF1, PIK3CD, CYBB, UBE2C, HESX1, PCNA, IL10RA, CASP5, TRAT1, HEY1, LILRB1, GATA3, APOBEC3A, CDK5R1, RNF13, NCF4, CPA3, KLRB1, IL21R, GNG7, KLRF1, GPC4, STAT5B, MAN2B1, ICOS, CD1D, CCNA2, BCL11A, RASSF3, TIMP2, NDFIP2, PVRIG, CXCL9, CRTAM, DNAJC12, CD40, ATM, TYROBP, FYN, ZBP1, PPBP, KIAA0930, GNLY, IL4R, CD69, CD79A, FSCN1, OGFRL1, CD52, FNDC3B, TXNDC5, IRF8, ITGB7, PTGS1, DNAJB1, GPX3, ITK, PID1, CCNB2, ADAM8, SMCO4, FRAT2, KLF12, P2RY13, RGS18, TNIP1, SNX22, CD180, MPPE1, STEAP4, ADAP2, CLEC5A, RRAGD, NCR3, TSHR, CD2, C1QB, PPP1R14A, INPP4B, MS4A7, ZAP70, VAT1, MS4A3, KLRK1, MICAL3, S1PR5, HNMT, KLRC3, SP100, MANSC1, CD3E, DAPK2, MANEA, CA2, EFNA5, TM6SF1, BLNK, CD4, MS4A2, TRPV2, NUMB, GIMAP5, ADCYAP1, CD163, VPREB3, SIRPA, CHI3L2, LRP8, ARHGAP9, ADORA3, CYP4F3, APOL3, CD83, MELK, RNASE2, UBASH3A, TNFRSF10C, SPRED2, CLC, LIF, TMEM154, PDGFRL, PHC2, DGAT2, FBXO16, CEP55, SIGLEC5, CD33, CXCR1, LTK, KLHL14, TPSB2, CMA1, DYSF, NEIL3, PGLYRP1, TFPI2, MYB, ABHD2, NEK6, KLRC4, ICA1, FEZ1, CD1E, MBD6, SLC7A10, SLC7A7, ARHGAP18, CCL4, FCRL3, APBB1IP, RAB30, S100A12, KCNH2, HMOX1, BANK1, GIMAP4, MYO1F, CCL13, CCRL2, TLR7, LEPROTL1, GZMA, EXO1, PNOC, SLC18A2, NCF1, GPR84, IL15, LXN, GNG10, HCK, CD80, KRT23, PTPRO, EPN2, MPL, CAMP, FGFBP2, CLEC4A, CLIC2, USP15, CD6, KCTD12, GM2A, AIF1, MAOB, CEACAM3, LILRB4, C1orf162, OSM, IL2RB, HK3, FPR2, IL3RA, F13A1, CCL24, ANK1, CCR6, CSF1R, TBXAS1, CNOT10, OAZ2, CALD1, NAMPT, ARHGAP15, IL1B, PROK2, TNFAIP6, DOCK5, PDK1, IRAG2, MSR1, GPR171, MMP1, TNFRSF1A, LAG3, CCL3L3, TBC1D13, CLEC7A, FCGR1A, SP140, CD19, CXCL11, RDX, IL17F, DDX17, CXCL1, OSBPL10, SLC30A5, LILRA4, PTPRCAP, ARHGAP25, IFITM2, ASGR2, PTAFR, TRPM6, HELLS, RASSF4, IKZF2, VNN2, LYN, CD37, DTNB, SMPD3, P2RX1, DCSTAMP, CTLA4, ETS1, MXD1, CXCR5, FCER2, IL24, IL6, NRP2, CD84, MMP12, PMEPA1, IRF4, PASK, PADI2, CSF1, FN1, SLC36A1, TMEM140, HSPA6, GRN, PHF21A, LY96, SLC15A3, CD247, CYLD, CA4, CYRIA, SH2D1A, FLI1, CCR3, HLA-DOB

Column: Table_9.XLSX-target_OS_train_single_HR_TPM_p-genes
Caption: Click here for additional data file
Genes (578): IRF5, APOC1, DOCK8, CASS4, IGSF6, ARHGAP9, CD2, GIMAP5, SAMSN1, SFMBT2, CARD11, SUSD3, LILRB2, PIK3AP1, CD79B, CFP, KCNJ5, PTPN6, ASPHD2, ITM2A, GIMAP4, THSD1, SCN1B, CCL5, SPOCK2, SORL1, DOK3, IL2RG, DAB2, EPSTI1, LCP2, TNFRSF1B, ARHGAP30, VAMP8, RASGRP4, TNFSF13, GIMAP2, CD163, APOL3, CD7, PIK3R5, CD74, GRAP, RIPK3, CCRL2, C1R, STXBP2, F13A1, SLA2, MNDA, S100A9, LAG3, GJA4, B3GNT8, THEMIS2, SPI1, TREM2, CTSL, UBA7, IFI44, MPEG1, TLR1, SLC40A1, RNASET2, IL34, CIMAP1B, BEX4, TMT1B, IGSF22, WDR43, GYPC, HMOX1, PRF1, HERC6, CSF2RB, IRF9, GATA3, ARHGAP25, NFAM1, DHX58, IDO1, NCF4, NCF1, CLIC2, CEACAM21, OTULINL, FADS2, HOMER3, RBM47, CD3D, LY96, DEF6, IFITM1, SCIMP, XCL2, RTP4, CD86, CELF2, CD300A, PSD3, FCGR2A, GNLY, ZGLP1, PTCH1, SPICE1, PLA2G7, SERPING1, SAT1, ESAM, RAMP3, DYNLT5, NCKAP1L, CALHM6, IFIT3, SH2D3C, FCN1, CLEC10A, FAM167B, SPINT2, BCL2A1, S100A8, TEK, CLEC3B, CPE, S1PR4, SEMA4A, LRRC8D, RASAL3, ACSL5, CLEC14A, CYBA, RNASE2, SLC43A2, GZMA, TASL, CD14, BATF2, AIF1, CD52, P2RY13, APOC2, GJA5, CREG1, PDK1, PARP12, LILRB5, STAT5A, LGALS9, PARP10, RGS18, FOLR2, SLAMF8, POU2F2, IL3RA, PCED1B, ADGRL4, TRAF3IP3, IKZF1, WDFY4, MUC1, FCGRT, RNASE1, TLDC2, GALNT14, DPEP2, CARD16, USP25, ARHGEF15, CLDN5, SNAI3, LPAR5, VWF, SDS, VAC14, CCM2L, CD37, VCAM1, TMEM273, DOK2, RBP7, CD53, PTPRCAP, C1QA, SLC49A3, CDA, PTPRC, IL12RB1, IFI35, PPFIA4, FYB1, C3, MERTK, TLR4, SH3TC1, MMP15, ST14, TM6SF1, HVCN1, PIK3CD, CD34, CXCL9, LPAR3, CAPG, GPR65, GIMAP6, NRROS, INKA1, FADS1, IRF7, CD4, COLGALT2, CGREF1, STAT1, NDRG1, APLNR, SRGN, BIN2, MCTP1, LCP1, SDSL, GNGT2, DISC1, FMNL1, SIRPA, IFI6, CD300LF, NTNG2, INSIG1, FAM162A, CD28, LILRA5, FCER1G, GRAP2, FNBP1, ISG15, HBA1, DAPP1, CASP1, NMI, SLAMF6, CCR5, MS4A4A, PARP9, ARHGDIB, UCP2, ARRB2, TRIM34, IL4I1, IRF1, TMEM176A, PLEKHO2, LILRA6, PILRA, NCF2, GPR34, ITGAL, IFIH1, ARHGAP4, ST6GAL1, TYMP, FABP4, MPP1, GPX1, TRIM22, GPR84, WAS, PRELID2, SEPTIN1, TMEM150B, FCGR1A, ARHGEF3, MYO1G, NR1H3, LTB, FAM20A, PLTP, PATL2, ALDOC, LPXN, TRPM2, SIGLEC14, LRRC25, BST1, SIGLEC7, TMEM86A, FCN3, CD209, CD3E, OAS1, EMB, RENBP, LILRA2, OAS2, TMEM176B, TM4SF1, GBP1, TYROBP, TAGAP, GBP5, CRHBP, PARVG, PPP1R14A, TCN2, TRAF1, SLC7A1, TMC8, CXCL12, SIGLEC10, ZNF467, BORCS6, CSTA, C3AR1, ADORA3, GPSM3, PYCARD, P2RY6, MS4A7, PLB1, MSR1, SLC2A9, LTC4S, VSIR, SIGLEC1, SELL, CMKLR1, LAP3, RAB20, RASGRF2, HBA2, TNFSF13B, CXCR3, P2RY8, ARL11, GAL3ST4, POPDC2, NLRC4, CCL2, ADA2, APOL1, SAMD9L, TMEM88, JAML, MS4A14, ZAP70, SNX20, VSIG4, TFAP2E, LGMN, TRANK1, SHISA5, CCL3, C2, CFH, CTSS, RASSF4, NPL, CARD10, C1S, FGR, ABI3, RAMP2, SLCO2A1, LST1, ZMYND15, SOX17, HYAL2, ANKRD22, C1QC, PSMB8, SIRPB2, CRYBB1, STAC2, ENTPD1, TAP1, RESF1, CFD, FGD2, ARHGAP44, LIMS2, SOCS1, HCLS1, CTSB, PLAAT4, IL18, RSAD2, ITGB2, JCHAIN, ADAP2, RILP, ZNF395, FERMT3, PDE1B, FPR1, TLR2, IL10RA, CORO1A, GBP4, IFI44L, PNCK, FUCA1, OSM, TMEM51, GBP2, GPIHBP1, MFNG, PLVAP, P4HA1, SERPINA1, SECTM1, FTL, CD8B, DOCK2, SLC15A3, CXCL16, CCL8, LDLR, VAMP5, TLR7, CEBPA, LILRB4, PIK3IP1, SLC2A1, SELPLG, FKBP11, IFITM3, CYTH4, FCGR2B, LCK, STAB1, BNIP3, EVI2B, GGT5, RNASE6, TNFSF8, SEMA3G, CCL14, LILRB1, IKZF3, TMSB4X, LAIR1, RCSD1, VEGFA, BATF, GNAI1, MS4A6A, C19orf38, UBE2L6, CYBB, GAS6, VAV1, CD247, MZB1, IL18BP, SAMHD1, RGS5, PLD4, VMO1, FCGR3B, EGLN3, CETP, TCEA3, ADRA1B, CLEC7A, CISH, GIMAP7, C5AR1, LDHA, CIITA, SLCO2B1, TSTD1, CYTIP, BST2, CD200R1, PSIP1, APOL6, FCGR3A, SNCA, GIMAP1, TBC1D10C, CMPK2, CXCL10, RETREG1, FZD2, HPGDS, EBI3, NPC2, TIPE2, LY9, C1QB, PTPN3, ALOX5AP, CFB, IL32, GLIPR2, B3GNT7, CD8A, GNA15, IGFBP7, FCMR, CD72, LYZ, LY86, FITM1, IL15RA, CXCL11, NGEF, TNFSF12, SNCG, LYL1, AKNA, PDCD1LG2, LRATD2, MX1, SIGLEC9, PSMB9, PLEK, HESX1, ALOX5, HAVCR2, DENND1C, LMO2, HCK, CCL18, SP140, APBB1IP, SASH3, HCST, IFI30, ALDH1A1, AOAH, ENG, FAM78A, OASL, FGL2, TNFSF10, CD48, C1orf162, DENND2D, CSF3R, ALDH16A1, IGFLR1, PTAFR, LAPTM5, NECTIN2, ARPC1B, FZD3, CD180, IL1RN, CDC14B, PRKCD, NKG7, GIMAP8, ITGAM, IRF8, HERC5, CCL4, ARHGAP45, MYO7A, CD27, CYP2S1, ME1, TFEC, IFI27, LPAR6, PRSS35, SLA, PAK6, GCA, HK3, HHEX, NLRP3, APOE, B2M, FPR3, SLC7A7, NCR3LG1, JAK3, SERPINB9
